Gene lists read by software from the paper's tables and supplementary files (Rummagene). Names were converted to human gene symbols, whatever the organism studied; row order is not kept.

Genes (21): EPC1, FOXF1, FOXO4, GATA4, GATA6, GSK3B, HDAC5, IRF8, IRF9, JUN, KLF15, PDX1, RUNX2, SMAD3, SOX9, TBX5, TDG, TERT, TSHZ3, UBR5, YAP1
Column: jbr-29-01-003.nxml--Interacting_protein
Caption: protein-protein interactions associated with MYOCD post-translational modifications or attending activity is provided in the **Table**  Myocardin (MYOCD)-interacting proteins and functional consequenceACTR5 (ARP5)EP300 (p300)EPC1FOXF1FOXO4GATA4GATA6GSK3BHDAC5HMGXB4 (HMG2L1)IRF8IRF9JUNKDM3A (JMJD1A)KPNB1 (Importin β1)KLF15NCOA3 (SRC3)PDX1PLAUR (UPAR)RELA (p65)RUNX2SMAD3SMARCA4 (BRG1)SMARCD3 (BRM)SOX9STUB1 (CHIP)TBX5TDGTERTTSHZ3UBR5YAP1

Paper: PMC4342431
